Paper: PMC5972294
Source: Rummagene, which extracts columns of genes from supplementary tables. Genes are given as human symbols even where the study used another organism, and not in the table's order.

Column: fphys-09-00548.nxml--Unnamed_0
Caption: residents, but no substantial difference was found between HAPC and HA healthy subjects (Table **2**)  Serum levels of potential hepcidin regulators for the subjects in the three groupsEPO(mIU/ml)IL-1β(pg/ml)IL-6IL-10IL-22IL-17AIL-21
Genes (5): EPO, IL17A, IL6, IL22, IL10
